Paper: PMC8781347 (part 1 of 2)
Source: Rummagene, which extracts columns of genes from supplementary tables. Genes are given as human symbols even where the study used another organism, and not in the table's order.

Column: sbab092_suppl_supplementary_table.xlsx-Suppl_Table_3-Unnamed_6
Caption: another psychiatric disorder, somatic disorder affecting brain function, or IQ < 70 were excluded. **Supplementary table 1**  Click here for additional data file
Genes (1715): ZNF544, GRIK3, NBEA, ITPRIPL2, ZBTB12, AMER2, SPINT2, BRINP2, GABRB3, SERPINI1, RPL18A, VDAC3, AMPH, TMEM130, BRINP3, RGS8, ZNF8, RPS8, JMJD6, MYO5C, DNAH9, ZNF704, PHTF2, GPR85, HIF3A, SOX11, CARHSP1, FBLN2, DCC, TACR1, KAT6A, CNTN2, SKIC3, TMCC2, NAV3, BANP, TUBA1A, OLFM1, SRSF3, SEPTIN3, ARRB1, BCAT1, TRIB2, TCEAL5, CADM2, PJA1, FARP1, PDLIM1, PAQR6, CHRM3, SLC1A1, DMTN, BMF, GPSM2, CBFA2T2, PLCL2, ZNF536, BRD2, ALG6, GPC3, RACGAP1, BTBD1, CFAP70, NPTXR, GFM2, SMIM10L1, SEMA6C, SLC1A6, CREG2, MFAP5, HGF, ANK3, CSGALNACT1, PTGES, ZNF483, CRYBG1, NRN1, STUM, C7orf57, RNF152, MEF2C, PLEKHA7, UACA, GPR83, ERC2, ACVR2B, CHRNA3, SINHCAF, RAB3A, CA8, ABCA3, NSG2, SEZ6L, IFT172, SNX3, USP11, B3GALT2, VAMP5, MAP7D2, GREM1, WASHC5, FAXC, ANAPC5, TBX18, CHRM2, TRPM3, TBC1D16, HOOK1, GALNT5, PRDX6, SHTN1, PAG1, AHNAK, CAPN2, ATP2B2, MATCAP1, RAI14, MRPL32, NTRK3, GPR39, ERGIC2, RUNDC3A, CCNI, NNMT, SMIM10L2A, RGPD5, EPHA5, ZSWIM9, MKNK2, HSPB3, VAMP7, TMEM14B, TTBK2, ALDH1L1, PARP1, KMT2E, LMO7, IARS1, ODAPH, NIBAN1, TEX261, PPM1E, RAB31, CADM4, ARRDC4, EML5, ADD2, TRAK1, KIF1A, TSPYL4, NRXN1, MYRIP, SOX4, KCNB1, PHIP, STOML3, CDC25B, TXNDC9, MTCH2, ZDHHC5, SNX7, VPS41, DIPK2A, MTCL2, PPP2R2C, HAP1, RAB23, CD47, EGR1, S100A10, ASXL3, BMP5, PBX3, PMEPA1, VAT1L, FOS, CD2BP2, TRIM67, ALDH1L2, SAMD9L, FZR1, FGF12, ACSS1, FREM2, SYTL2, SHH, WDR19, GAD2, LIMS1, BCL2, ZNF609, TUBB2B, CRB2, USP22, TRMT9B, SYP, CACNA1C, RHOU, HS6ST1, HES6, CA2, ALG13, SERPING1, SPRYD4, ANXA1, TMEM138, DNAJC12, BAALC, FAM135B, ADCY7, TRIM22, CLVS2, MLLT11, TEP1, IFT70A, HEXA, TRPM8, UNC79, ENDOD1, GAP43, SLC22A17, GNG4, TACC2, BEND6, PCDHGC3, CA14, UTP14A, ABCA2, GPT2, P2RY1, PTPRT, ATP6V1B2, FNBP1L, CDKN2B, DYNLL2, DNAJC13, H2BC5, UPF1, ASPHD2, EFNB3, GFAP, PHGDH, TSHZ1, ENTREP1, STMN2, SFRP4, ZCCHC12, BMP6, IFI44L, CACNA1B, CHRNB4, CDKL2, OSMR, PLCXD1, DYNLT3, SRSF1, IGLON5, GLRA3, SMARCA4, NEXN, CLEC12A, ANAPC4, TBC1D9, BCL7A, TGFB2, ELK1, PVALB, ADGRB3, FAS, COPZ2, ST8SIA4, CFAP107, TMSB15A, GRIN2B, SERPINB7, GTF2H1, FAR1, TMEM215, PLPPR1, TRIM36, SEMA4B, GAB2, RAB20, GDI1, RPL38, TGFBR3, LEFTY2, C1S, DLC1, TRH, JARID2, HOXC6, NYAP1, SH3GL2, SBK1, DENND2A, LMNA, LYSMD1, FAM171A2, ADGRG1, CRY2, HAPLN1, RASA1, NUMA1, NCBP1, BTBD8, SYT13, FLNC, GPR153, DNAJC6, PIK3C3, FAM117B, EID1, BTBD19, KCNJ3, SPCS3, VASH2, SRC, TMEM255A, PPP1R1A, SRCIN1, KIF21B, MAP2K6, GRIA2, WDR5B, BAG6, PRXL2A, TUBA1B, PIGM, RTN1, RNF40, DRC8, PGRMC1, SEC31A, PCIF1, CFAP54, CHRNA6, HYDIN, CKB, WWC3, UBE2Q2, ACTMAP, FZD7, RPL36, PCDHB5, CD164, KIF5A, ZNF608, SLC30A1, UBE2A, SHE, DIRAS2, SLC25A16, UGP2, MYT1L, MACROD2, CA13, U2SURP, USP3, APOL4, KCNJ9, ZNF532, CXADR, GJC1, VANGL2, KCNK12, A2M, FABP5, STXBP1, SYNPO2, PPARGC1A, RPH3A, PPM1A, SESN3, DACH1, IL13RA2, ZNF486, HUNK, LRRC17, WASHC4, NFIA, GRM1, SLC17A6, RCAN3, SNAP25, SPAG6, GPC5, CCDC85C, KITLG, TMEM151B, BCORL1, TMEM67, MOXD1, CDC20B, STOX2, MCF2L, GSTP1, FABP7, WASF3, SYT16, TCTA, GCNT2, EDA2R, STRIP2, EFTUD2, MYO16, LRP3, BMI1, ROR1, AKAP14, ST3GAL5, ASTN2, TOX3, SGPP2, SCUBE2, SST, STK38L, JPH3, CFAP74, PDE1C, RUSC1, EBF3, RHPN2, TPM1, PHYHIP, CAMTA1, RPL18, STK39, LPCAT1, LGALSL, APCDD1, LGI1, CNTNAP2, GNL1, TACC1, MTMR9, EDEM3, ZRANB2, FILIP1L, KCTD16, EPHA10, ZNF74, JAG1, DDR2, RSBN1, TMEM106C, PLEKHH1, FRMD5, DPYSL5, AK2, ENO2, L3HYPDH, MAP3K1, PCDH11Y, DDIT3, IGSF3, DAB2, PDE1A, TNFSF4, PRRX1, EEF1A2, PTGER3, TPST2, ZDHHC22, ANKH, OXTR, NEO1, LMNB1, ATCAY, EMX2, RGMA, SEMA4D, PTPRF, NYAP2, ZNF280D, CTIF, ARHGAP10, CCN3, TTR, CYB561A3, ACADSB, RGPD6, SRSF8, NPY, RHOJ, RBM24, EGR3, DDR1, RSPO3, MAP3K9, DUSP16, XPNPEP1, PRKCB, CD44, JPT1, NES, BCL6, PRELP, GLT8D2, SNRPA, PRICKLE1, EVA1A, KIF21A, KCNMB4, PDE8A, FZD1, FBN2, FBXL20, C6, THBS1, DNAJB4, ARF1, CDH3, PDE3A, RHOBTB2, ABHD2, FOXC1, CDON, ANO4, RARS1, HTR2C, SH2D3C, PLSCR5, GATM, CDH4, ZNF804A, CD9, WDR82, CAMK4, RPL35, BEX2, RUNX1, VWC2L, HECA, ARHGEF6, MAP2, OMD, DAZAP2, NHLH1, LIMA1, LRRC55, FCHSD2, PPP2R1A, RHOQ, PDE9A, OPN3, SLC12A7, MRAS, HDGF, KDM6B, PSME3, MAST2, APBA1, CEBPG, KDR, MARCKSL1, CENPV, GABRA3, REXO2, ITPR2, GXYLT2, PATZ1, RPS6KL1, PFKFB2, ITPA, MGAT4B, NRXN2, RPS16, FARSA, EPB41, PCSK2, CDHR3, SNAP23, IRF6, LPL, ATF7IP, KCNA2, SRSF5, CFAP69, NTRK2, RSPO1, SLC50A1, TRMT13, MICU2, DNAJC1, CLVS1, SEC14L1, FGF2, MORC4, SLITRK1, SBSPON, RIMS4, SNTG1, CASTOR2, MEDAG, NUDT3, ISCU, CTTN, TM4SF1, SRSF6, HPS5, ARMCX1, DNMT3A, RNFT2, ANKRD33B, KCNK3, PURA, PDIA3, MYO1D, TAGLN2, ALPK2, TSPAN14, UROS, GRID2, RHOB, PPFIBP1, TRPC4, PIP5K1B, STARD10, AP3B1, CACNA1E, SEPTIN11, GRAMD2B, DDX5, PDK3, IL1RAP, DCUN1D2, PFKFB3, TFRC, FLI1, SHISAL1, ELAVL3, FRAS1, DUSP4, KIZ, NALCN, HGD, MALT1, CCDC14, NELL2, ZNF789, ZNF621, RAB6B, NPNT, FSIP1, SPEF2, CDKN2A, DHX29, AIG1, SERPINB6, ARMCX2, HSP90AB1, ERRFI1, AGAP1, TUBB2A, GATAD1, WSCD1, RECK, KCNJ16, HNRNPM, LSM11, CAMK1G, THOC1, KCNH8, TMEM178A, ARL4A, DNAH6, TSHZ2, SLC16A7, PRDM8, DIRAS1, HNRNPUL1, SSPN, SLC20A1, MYT1, GPNMB, GALNT1, HOXC10, APOE, CAMKV, DST, RNF180, NIPAL2, RCAN1, SPOCK1, RPL13A, PDGFD, VPS8, RAB39B, MEIS1, CLIC4, NALF2, DSC2, ELAVL2, MYORG, CACNG2, RALGAPA2, SGIP1, CNKSR2, PALM3, NRDC, LOXL4, HOXB9, ARHGAP21, ORAI2, GALNT16, TENT5A, ATP8A2, LUZP2, ZDHHC11B, ANXA5, LTF, MFSD1, MMP24, CRISPLD2, OSBPL10, TLE3, ACTL6B, SEC22B, THOC7, SLC1A4, RND1, GNAL, CADPS2, NEUROG2, CLEC1B, SLC38A1, TOB2, FAIM2, CHD7, S100B, LINGO1, NKX6-1, SGMS2, ALG11, OSTM1, GTF3A, STMN1, NME5, DHCR7, HRK, TET1, NAXE, MIDN, ZNF595, OLFM3, PCLO, EDNRB, MARK1, MTURN, PEG3, ZNF680, TAFA1, GALNT2, PHF21B, KCNC2, CLSTN3, AKAP12, PPP1R16B, N4BP3, LRRCC1, ARL4D, DNAH11, SLC4A4, TLCD3B, SYT1, GABBR1, RNF213, H2BC6, FNDC1, DLG2, PTPN5, HMGN2, TMEM121B, PRSS23, NFIB, RPS28, GLUL, CHMP1A, RGS17, RASGRF2, PARP4, MVB12B, CHGB, CALN1, PARP8, P3H2, RGCC, TMEM132D, RHBDL3, ARHGAP28, COL4A2, CHI3L2, ATN1, SEPTIN8, SLC6A15, RPS7, TFAP2A, FBXO41, MDN1, LRRTM4, FOXN2, PALLD, CTSA, RAB3C, PDCD6IP, TMEM132A, ANXA11, C1orf198, GDF10, BEX5, ITGB5, ARHGAP18, LRP1B, FTL, JCAD, TTYH3, GAS7, ATP13A4, PROS1, CA4, EOGT, PUS7, ECHS1, NNAT, RAB15, BBS4, SBF1, ATP1A2, FGF1, ADGRL1, NDST3, TMCC3, CHI3L1, OSBPL3, TTBK1, PHC2, GRAMD1B, CLEC2B, CLEC19A, EBF1, FOXP2, SHC3, ADGRF5, SIX5, COASY, DCT, PRR36, DIPK1B, CHGA, CD24, SLC4A8, PTPN14, ROBO2, LATS2, EFR3A, HACD2, HMGB2, KIAA1549, CALM3, CELSR2, PLXNC1, ARHGAP31, FGGY, STX1B, PAK3, TPP2, OLFML2A, CPXM2, HSP90B1, CTXND1, ASS1, CCNB1IP1, MCM7, SERPINB8, RBM47, MAPK8IP2, SKOR1, TCHP, STON1-GTF2A1L, FMOD, KIAA0513, C1orf115, SOX1, CILP, JUND, PSIP1, RASGEF1A, NEDD4L, SGSM1, SUGCT, CCDC33, CHPT1, ANTXR2, CDC16, HOXA10, PLS3, CHRDL1, ZIC1, FSD1L, LRFN5, GLDN, HECTD3, MYO3A, INSM1, TCEAL2, AARS1, TRMT112, FAM171A1, LAP3, CLGN, AKR1C1, GJB2, EMB, PLCE1, PPM1K, POU6F1, FGFBP3, DDX17, CLCN4, SYNE3, KRT5, SYNPO, ALG14, NEK1, CRMP1, ST8SIA2, ARPC5, PAPPA, PMCH, BCAN, PTPRO, PCDH17, BCL2L11, EEF2, SCAP, ZXDA, PODXL2, EXTL1, FMO1, TBX15, NPTX2, CDO1, DLG4, MYO1E, LRRC37B, DYNLT5, SERPINA5, AGTPBP1, SIRPA, GOLGA1, NOVA1, NOVA2, CDH18, PCDH8, DYNC2LI1, TSPAN18, DDX25, BEND4, EDEM1, KLHL28, CDKN1B, GDF7, SDK1, CALD1, FBXO21, RPS9, RAD21, SLC38A6, CDC14B, MAP3K4, GCLM, COBLL1, ZNF445, SLC2A3, UNC5D, TBC1D30, NETO2, DNAJC30, CADM1, TOX, KCNC1, IGFBP7, NUMBL, SLC7A14, FAM114A2, DNER, LLGL1, DISP2, PRKG1, KCNH5, DNAJB5, DBI, PCDH10, C7, CKS2, HLA-DRA, TMEM169, PLPP4, RNF128, LRRC3, SPATA6, RSPH4A, CDK5R1, AKR1C2, CAST, CELSR3, TMEM35A, COLEC12, COL24A1, HOXB8, ZNF521, MBNL1, BCL11A, YWHAH, PCDHB16, SLC16A9, DAB2IP, TLR4, FAM20A, VPS39, COL25A1, STK38, RANBP17, STARD5, UBE2QL1, EPHB1, GABRB2, SNRNP200, PALD1, MAN2A1, IFITM1, IGFBPL1, LRP2, FERRY3, ADAMTS3, GPC4, EPB41L2, PLOD2, MCFD2, ADD3, HMCN2, NSD2, NACAD, CHMP3, GOLGA7B, MTMR4, ZHX3, FBXO32, ZC3H14, CIT, PREX1, F2RL2, ZIC2, SCN3B, PEA15, ERBB4, GPR161, ZBTB1, CRB1, ZMAT4, NEK5, L1CAM, ANXA4, DCAF7, FKBP1A, EFEMP1, ATP1B2, SYTL5, SYNDIG1, RAPGEF2, LRRFIP1, SSTR1, ABHD6, MAST1, SCN2A, GNAO1, TNFRSF11B, CNOT6, MMD, NEURL1B, CBX2, HRH1, FRMD6, GNG2, PPFIA2, CADM3, SESTD1, GSS, ADAMTSL3, FERMT2, PTCH1, MTSS1, MEX3A, STMN4, HTR5A, SNAP91, CALB1, UBA5, SYN1, BRSK2, TTYH1, MAN2A2, ATP1B1, PYGL, FADS2, SLC22A3, NHLH2, ALDH1A1, AP4B1, RETREG2, SCRT2, CXCL16, GALNT7, TNFSF18, DSP, SLC35D1, SPATA13, CLIP3, ANO1, TRIM71, F13A1, SLC25A13, BLACAT1, TUBB4B, CD46, CECR2, FAM234B, BMAL1, MTMR7, TCTN1, ITGAV, ABCA13, CPLX2, PODNL1, HPCAL4, SHISA5, ALAD, CDC42SE1, ALAS1, NECTIN1, EPHA7, RUFY3, GRIK1, AKAP6, COBL, RANGAP1, PIRT, PTN, FSCN1, PAIP2B, SP4, ASTN1, WDR1, CBX8, OLFM2, NLGN2, TTC12, LOX, TKT, CLDN10, KIF3C, CNN3, P4HA1, COL10A1, TNPO2, ZBTB10, NIPA1, FSTL5, DUSP8, CASP4, LPAR6, PLCL1, RPL27, MSI1, TUB, CERS5, MARCHF1, TM4SF20, SLITRK2, STK36, STING1, GBP1, NKAIN2, SYNC, NOTCH3, GPR173, CEP290, DDAH2, HECTD2, LRRC75A, RPS5, CCDC9, MTSS2, PICALM, DPPA4, SPATA18, PRDX2, RAB11FIP4, EDIL3, NKAIN1, ZMPSTE24, FASN, OSBPL9, KCNQ3, PCSK6, PEG10, DUSP1, TACR3, RBM3, EMILIN2, CFI, GOT2, S1PR1, GRIA4, SMOC1, RAPGEF1, PLCXD3, GABBR2, MSL2, GBE1, NPTX1, CACNA2D2, NEFL, MAP3K7, TUBB, SCN9A, GABRQ, PKD2, EXOSC10, CUX2, EHMT2, MAPK8IP1, MAGI1, HIBADH, PSME4, SCN3A, CDKN2D, CRYAB, CACNB3, RPL8, STAMBP, GTPBP1, UHMK1, MAZ, WNT4, PARP6, MORN3, ENPP4, AFP, DMAC1, CPNE8, ADAMTS15, CCL2, PGD, GPR158, POU4F1, ATP10B, MAP1LC3C, BRSK1, ACVR1B, RFX4, TFAP2B, FAM162A, GRIP1, DLK1, PARVA, STK17A, TMEM165, SLC29A4, EML1, CLIP4, COL21A1, CAMSAP1, ENC1, RGMB, IQSEC3, H2AZ1, BTAF1, GPR137C, DCX, DCAF6, SLC8A2, GLCCI1, SYT2, CPEB3, DCHS1, FAM107A, SCD5, EDARADD, CDH1, BLCAP, WNT7A, FOXK1, NEK7, ZYG11B, CXCR4, KRCC1, CXCL12, NCKAP5, THSD4, ANKRD46, LHX1, PGM2L1, EGFL6, SLITRK3, WDR11, CDK15, ATP13A5, NDRG4, ZNF620, CREG1, AOPEP, RUNX1T1, CA12, PITPNM1, HIBCH, NKD1, NTM, CLN5, CLSTN1, RAP1GAP2, DHFR, DOC2B, TMT1B, AMER1, PCNA, APP, PLA2G4A, CMKLR2, GDAP1L1, MADD, INA, RMND5A, PLCXD2, CGNL1, NRXN3, MARCHF4, HSPA4L, SOCS7, NOL4, HRH2, PHEX, TWNK, ARK2C, DCBLD1, SMPD3, ADCY1, BHLHE41, ADCYAP1, CSRNP3, FGF13, PKIA, POGLUT1, DGCR2, COL4A5, MAGEH1, RNF168, SRD5A1, ST3GAL6, COL11A1, AJAP1, NABP1, BAMBI, GNB2, ABI3BP, HOXB7, THSD7A, ANKRD9, MYL6B, TBCK, GNAZ, COL4A1, SSBP2, CNTNAP5, NETO1, MAB21L1, ZIC5, ITGBL1, SDC3, NRARP, GALNTL6, PHLPP1, THRA, ITPRID1, PTPRS, ADGRG6, HS3ST5, COMMD3, DPP8, ITGA2, NFATC2, RRP7A, TGFBR2, GNG3, SLFN5, GPC2, SLCO1A2, UTP20, CHRNA1, FLRT2, WASF1, SSBP1, MYO10, TSLIG1, SSR3, SP140L, LRRTM2, RIMS3, PPP1CB, PCYT1B, PPARA, COL26A1, KIF5C, VPS36, NALF1, GJA1, EPYC, PRSS12, GRM3, TAF8, APLNR, NAPEPLD, AHNAK2, MYH7, DSTN, EPCIP, CCDC190, SREBF2, LRRC8D, SYNPR, RYK, FAM219A, TLE1, DNAH5, KIAA0040, PUS7L, TPCN1, STAT2, VCL, KIT, SEC14L2, BICC1, ZFYVE21, CHURC1, GMNC, CLCN6, FBXO9, CDH7, PLXNA2, NANOS1, FOSB, CTNND2, TMEM170A, POSTN, SYT4, KCND2, CNTN5, TCIM, DTX4, SDK2, TRAK2, HOPX, TRPM7, GRM8, C5orf15, MAPT, DENND11, AP1S2, APLN, SFPQ, NXPH1, FAM120A, FAM131B, PDCD5, CDH23, BNC2, TBC1D1, CNTFR, CTSO, BTG1, LIFR, DSG2, CNR1, SYN3, CXXC4, SSTR2, BCO2, SRSF2, ZNF275, NEFM, NREP, NOTCH1, MAP7D3, C1orf54, TRIM44, GRIK5, PTPRN2, PLA2R1, CCSAP, THSD1, SHC1, CCDC122, FHL2, GLDC, PGP, RNF38, PLSCR1, FRZB, RIC3, SH3D19, IPMK, YPEL1, SPP1, ZNF675, PYROXD1, ESRRB, INTS3, UNC13A, APLP1, HDAC5, MAP4K5, CNPY3, SCG3, RFX3, SVEP1, PTBP1, ZNF37A, SLIT2, ATP6V0A2, SP100, ARHGAP11A, TNRC6C, ZNF670, CCPG1, MAT2A, DRAXIN, CLASP2, ANGPT1, TAC1, WNT7B, BSN, ESYT2, STMN3, EPHA3, ETFB, GPRIN1, NFIX, C11orf87, CPD, RAB11FIP1, DYNC2H1, ABCC3, KBTBD11, PAK5, SEMA6B, TMEM74, LMOD1, ADAMTS4, GPM6A, ARHGAP35, SLC46A3, DERA, DCK, TAGLN3, PAX6, SLC35F5, DPF1, RGS5, SNTB2, SMOC2, SCRG1, TPST1, DCBLD2, GAS2L3, DSE, LRRIQ1, PDZRN4, EPGN, KIF1B, GLRA2, PDZD4, MPLKIP, SYNE1, SLIT1, PSAP, ADCYAP1R1, TNR, CLIP2, SNAPC3, ZDHHC15, UAP1, LAMA3, WNT8B, DNAI4, HSPA2, CBLN1, TSPAN7, ZFP30, DUSP26, SEMA5B, PKN1, ZNF714, ZIC4, BST2, VAV2, NUP93, CCN2, NEGR1, FBXO45, UBE2O, ATM, SV2A, ITM2C, RAPGEF5, CA11, USP40, LMX1A, AKAP8L, WNT16, FAXDC2, ONECUT2, NAPB, ANKUB1, AGAP2, SHISA9, MCAM, CACNG7, GATAD2B, ENPP5, PRKCE, ZMIZ1, MAP3K7CL, GNAI1, SAMD15, PATJ, GABRG2, EFNB1, OR51E2, MYCT1, FZD10, RUNDC3B, GAD1, LRATD2, SLITRK6, ENO4, HMGA1, CHPF, SUMO2, MPP7, PGM2, NUAK1, ZCCHC14, FOXO1, ZNF300, UGGT2, THEM4, THBS3, KLHL4, MYO1B, DRP2, B3GAT2, HEG1, CKMT1B, KCTD9, CHN1, CRAT, FILIP1, CFH, RSPO2, SPARCL1, SUMF2, BACE2, PADI2, INTS6L, CLIC6, ZNF585A, FGD4, MGAT3, CYBRD1, SYNGR1, CLN8, RBMS1, LRP4, BCL9L, KCNJ4, ADGRL3, NSG1, TRAPPC3, MKX, SHANK2, RPL3, PDK1, PLS1, PHACTR3, SIAE, C5orf46, ASCL1, PCYT1A, KCNA1, TSHR, SFRP2, MDFIC, ELAVL4, KSR1, ART3, RAB3D, XKR4, BACH2, EPB41L4B, TUBB4A, MASP1, PHLDB1, NR2F1, CELF5

Column: sbab092_suppl_supplementary_table.xlsx-Suppl_Table_3-Unnamed_8
Caption: another psychiatric disorder, somatic disorder affecting brain function, or IQ < 70 were excluded. **Supplementary table 1**  Click here for additional data file
Genes (1718): NHLH1, MGAT3, PKN1, ENTREP1, FGGY, HACD2, RNF152, BEX2, GALNT16, PGM2L1, ALG6, GATAD1, SYT13, CDKN1B, PLA2G4A, RASA1, LRRC8D, CDHR3, SPATA6, CD47, LUZP2, SYNPR, MAB21L1, CDH4, OSBPL9, CDK15, NFIB, FTL, ZNF483, NETO2, FSCN1, DOC2B, TSPAN18, ARMCX1, PDZRN4, GNAL, SOX4, FZD7, CD24, S100A10, TRAPPC3, TTBK1, HOPX, KSR1, ITGBL1, AOPEP, CA11, PRSS23, NDST3, LMO7, GPR161, MDFIC, COL21A1, RAB3C, MAGEH1, HECA, GPNMB, RCAN3, PAPPA, STAT2, CALD1, CHGB, CCN2, IARS1, RPS8, ZNF609, ANTXR2, OLFM3, TBC1D16, ZNF37A, SHISA5, FAM114A2, CRISPLD2, MAP3K4, APOE, ANO1, EPYC, GRM3, RGPD6, MARK1, MAPK8IP2, XKR4, SLC12A7, TCTN1, HNRNPM, TCEAL2, STK38, WNT8B, RNF168, TSPYL4, ADD3, PTPRF, DDX5, MYCT1, FZD10, NNMT, WASF1, SIX5, FAM131B, MSI1, TRMT9B, MCM7, PPARA, PLA2R1, PEG10, MGAT4B, PRRX1, PHACTR3, DHX29, SDK1, FOXP2, ZRANB2, FBXO21, VAT1L, PRSS12, ONECUT2, AP3B1, ELAVL2, COBL, ECHS1, LRP1B, ARF1, PAG1, PAK3, RHOB, CCDC190, LRRC37B, KCND2, CACNG2, PDGFD, KCNH5, CLN8, ANXA1, GFM2, BTBD19, GABRG2, CHMP1A, CDON, RSPO1, SYTL5, SYT1, IGFBPL1, SLC38A6, FRMD5, KDM6B, RAPGEF2, CKS2, CALN1, RAB3A, CIT, CBX8, TEP1, COL4A1, LOXL4, GPC2, CACNA1C, SLC35F5, MTSS1, SMOC2, AHNAK, BCL7A, MKNK2, PCDHGC3, BEX5, NEGR1, CELSR3, CCSAP, EML1, SBK1, HRK, DSP, SLIT2, TRIM44, ATP10B, HMCN2, HS3ST5, PREX1, SHISA9, SHE, HIBADH, CRB1, ZNF608, LRRIQ1, MEF2C, ADGRB3, DNAJC1, OMD, GPRIN1, MEDAG, SRSF1, KIZ, NPTX2, LAMA3, CHD7, CADPS2, MYT1, KCTD9, MVB12B, TPST1, DSTN, DNAJC13, CNKSR2, P4HA1, GPSM2, WNT16, PIK3C3, ITGB5, FSTL5, KIT, TUBB2A, ITM2C, DCT, RIMS3, DDAH2, CDKL2, CTNND2, TCTA, EFNB1, UHMK1, GRIK5, UGP2, FSD1L, UACA, PLCL1, DNAH9, BTBD1, EMB, LRRFIP1, PCDH8, SLC30A1, XPNPEP1, TMEM132A, PCDH11Y, CD9, HNRNPUL1, PDE8A, CTSO, CHI3L2, ODAPH, SLC46A3, BCAN, GNG2, DIRAS2, BMF, TGFBR2, CCDC33, SCUBE2, TTC12, MDN1, DSG2, ITPR2, KLHL4, PRRC2B, ZBTB1, ZNF714, PRKCB, RFX3, FGF12, PICALM, CPLX2, TM4SF1, CHPF, PCDH17, CADM3, FHL2, KIF3C, SLC16A9, CHRNA6, CLASP2, THOC1, DCUN1D2, PPP1R16B, INSM1, ADAMTS4, BRSK2, EVA1A, PATZ1, EML5, SLC20A1, VWC2L, SLC7A14, DMAC1, AMPH, F13A1, ITPRID1, HRH1, PHLDB1, RAB39B, CHI3L1, MYT1L, ARHGAP10, RIC3, GNAZ, YWHAH, RAB20, GTF2H1, CDKN2A, PHGDH, IGLON5, GNAO1, ABI3BP, DNAH11, SLC4A8, SNAP23, GPR137C, TSPAN7, CPD, MAP2, LLGL1, ABHD6, ZSWIM9, RYK, FAM117B, CLVS2, RUFY3, C1orf198, PDK1, TUBA1B, BLACAT1, NPTXR, PIRT, C1orf115, SHC1, TACC2, EFR3A, ASTN2, WWC3, UAP1, KCNK3, EBF3, ANXA5, ST3GAL6, BHLHE41, CLIC6, AFP, ALAS1, GAP43, COL24A1, CREG2, DLG2, UROS, GRIK1, DUSP4, CCNB1IP1, FADS2, PVALB, AGAP1, SLFN5, ATN1, ADGRF5, ZNF789, GOLGA7B, THBS1, CFH, S1PR1, CLIP4, FGD4, L3HYPDH, NAPEPLD, PALM3, DMTN, LMNB1, KMT2E, MAP3K7, ARHGAP21, ARHGAP11A, IL1RAP, TUBB4B, EPHA10, THOC7, CNPY3, SYT2, MT-CO3, HYDIN, DPF1, TMEM132D, C5orf46, TPST2, FAM20A, SNAP91, RPL8, TRAK1, MAP1LC3C, SERPINB8, NIBAN1, PGD, MYO10, TAC1, ADGRL3, ARK2C, FLNC, EPGN, PPM1K, NDRG4, HOOK1, SHTN1, TBCK, ZNF521, ANKUB1, KCNC1, SYNE3, MTSS2, LPL, DDX17, PPM1E, C1orf54, MAP7D3, FARP1, TLE1, WDR19, ZMPSTE24, AGAP2, GRIN2B, PMCH, NSG2, CILP, HPCAL4, TGFB2, GAS7, SLC29A4, VAMP5, KIF1B, STING1, DNAJB5, NCBP1, MRAS, GABBR1, ST3GAL5, KCNQ3, TRPM8, MTMR7, RARS1, MAPT, COLEC12, MARCHF1, DLG4, MRPL32, ANKRD33B, SGIP1, FARSA, TSLIG1, CLEC19A, CDO1, SYNPO2, ZNF300, DYNC2LI1, PLCXD2, RAD21, EEF1A2, TSHR, BCL2L11, CLDN10, PLCE1, ALDH1L2, NRARP, PHTF2, NAPB, FRMD6, CA14, CDH18, SERPINB7, PKD2, PEA15, SSPN, ENO4, MTMR4, ASS1, CEBPG, HOXA10, CHMP3, TTR, SNTG1, CSGALNACT1, OLFM2, RAI14, CA4, CHRM3, CRYBG1, ABCA2, TRPM7, SMIM10L1, EDARADD, MPP7, CA13, TMCC2, CD46, GALNT1, ATP13A5, MCAM, FILIP1L, ZC3H14, SMOC1, ATP2B2, GJC1, TNPO2, KIAA1549, AK2, DACH1, KCTD16, PFKFB3, NUMBL, KCNMB4, TMEM35A, CHN1, LOX, TTYH3, NACAD, GAD1, PDCD6IP, CCN3, KIF21A, CCDC14, TSPAN14, NXPH1, DNMT3A, WNT4, CDKN2D, HGD, COL11A1, NME5, ARHGEF6, PSME4, ERBB4, TRPM3, STK36, S100B, BCL6, SKOR1, NUMA1, AKR1C2, TRH, GRM1, CDKN2B, CACNA1E, B3GALT2, SLITRK1, STMN2, CBLN1, SBF1, FLI1, CAMK4, SHANK2, MYO5C, KIF1A, CFAP107, GNL1, EBF1, FBLN2, ATP1A2, ASXL3, PDE9A, TOX, ZNF670, SGSM1, PADI2, EDEM3, ATCAY, RHOU, SLC35D1, UNC13A, RGMB, AP1S2, DYNLT3, OR51E2, EDNRB, MAP4K5, CAPN2, ZYG11B, GALNT7, ETFB, PHF21B, SH3D19, PJA1, KCNA2, ITGA2, CREG1, NRXN2, HSP90B1, NANOS1, TSHZ1, REXO2, RANBP17, CKB, WDR1, CLEC2B, CDC16, PTBP1, KCNH8, AMER1, H2BC6, ZFYVE21, MADD, PRDX2, POU4F1, ISCU, BLCAP, NSG1, THBS3, PLXNC1, ORAI2, NIPAL2, CHURC1, MTMR9, PLEKHH1, SLC1A4, CLVS1, JAG1, RETREG2, PDCD5, POSTN, ZNF74, SST, SSBP1, RAB31, GNAI1, RHBDL3, SLC1A6, ZDHHC11B, SRSF3, LIMS1, MAP7D2, ZIC4, RAPGEF5, UTP14A, MASP1, ZBTB12, TRPC4, DUSP1, GLDN, ZNF804A, KCNJ4, PODXL2, ATP13A4, DNAI4, C7orf57, PRKCE, CEP290, SPOCK1, PCDH10, FBXO9, GPR85, ST8SIA4, PLPPR1, STARD5, ALPK2, ACTMAP, CASP4, HLA-DRA, NFIX, EDIL3, KITLG, GLUL, VPS8, PROS1, NSD2, EGR1, FREM2, PIP5K1B, CLSTN3, PAX6, RPL36, RBM3, RRP7A, GPT2, LGALSL, OLFML2A, IGSF3, MTCH2, ATP1B1, WDR82, SGPP2, PLEKHA7, TMEM169, ACVR1B, CHRDL1, RUSC1, PCSK6, FGF2, LPAR6, MCFD2, SRSF2, TMEM170A, GPC3, TM4SF20, BMP5, CLCN6, OSMR, KIF21B, PARP4, GOLGA1, ADCYAP1, SLC1A1, CPXM2, SERPING1, PRKG1, CLIP3, ARHGAP35, CDC14B, CRAT, CLCN4, GDI1, KIAA0513, SINHCAF, RIMS4, CTTN, SYN1, COL10A1, PDIA3, RUNX1T1, ANXA11, LMX1A, DCHS1, SDC3, RACGAP1, PLS3, LRFN5, AKAP6, PTCH1, ERGIC2, SEPTIN3, CUX2, HSPA4L, GNB2, FZD1, HDGF, BAG6, TACC1, TNFSF4, BRINP3, ASCL1, ABHD2, VPS41, DNAH5, VPS36, LRRTM4, BEND4, KCNC2, MALT1, TUB, MYRIP, KCNJ3, ALG11, NAV3, RPH3A, SYNGR1, DIRAS1, CRY2, GLRA2, TUBA1A, DTX4, ZIC2, BCL9L, HSP90AB1, ADGRL1, CA8, NFIA, FOXC1, SEMA5B, SNX7, APLNR, BTBD8, TRIM67, SEMA6C, TENT5A, FAM107A, SESTD1, RPL38, PPP1CB, DDIT3, SGMS2, ARPC5, VAV2, SCN3B, BCAT1, UBE2O, ZNF621, IFT172, DHCR7, DHFR, H2BC5, PTGER3, DAB2IP, WASHC4, CHRNA3, PLOD2, PTPN14, GRM8, FOXO1, ELAVL3, ZDHHC15, A2M, SEMA6B, PPFIA2, CARHSP1, GRIK3, SH3GL2, FAM171A1, PSME3, MYO1D, PRDM8, PHC2, PUS7, INA, EFEMP1, ZIC5, IQSEC3, CHRNA1, CYB561A3, ZNF620, NOL4, SNRNP200, APBA1, MARCHF4, CNR1, CCL2, DLK1, PDE1C, RNF180, SMARCA4, KCNK12, ENC1, MAST1, MEX3A, STON1-GTF2A1L, PDE3A, FAM135B, KCNA1, TMEM74, TMSB15A, FRZB, SCRT2, H2AZ1, ZBTB10, NEURL1B, TRIM36, DAZAP2, COL26A1, IFI44L, CXCR4, SCG3, F2RL2, FBXO32, SYTL2, USP11, ROBO2, ADGRG6, RHOQ, EPHB1, FABP7, TET1, CXXC4, MAP3K9, CLGN, FCHSD2, LRP3, RASGEF1A, PMEPA1, TLR4, EPHA3, PTPRO, MT-ATP6, SLC6A15, SPATA18, EDEM1, NUDT3, SYN3, EPHA5, ATM, TNFSF18, HOXC6, TOB2, HTR5A, RNFT2, PLSCR5, FOXN2, NALCN, RTN1, PLCXD1, GRIA2, PARP1, PLS1, NRXN3, SPAG6, LYSMD1, CNTFR, ROR1, TUBB4A, RHPN2, RMND5A, PITPNM1, TMEM255A, CNTN5, CLIC4, ITGAV, MYH7, BMI1, KIAA0040, FAIM2, RPS7, CAST, SLC38A1, CD164, SERPINI1, CD2BP2, HMGA1, GPC4, IRF6, WDR5B, HOXC10, MYO3A, SNAP25, FAR1, CD44, ALAD, DCBLD1, SNX3, IPMK, FGFBP3, PCSK2, ABCA13, GALNT2, NHLH2, PKIA, PRELP, KRT5, CCNI, SVEP1, CNTNAP5, SKIC3, LRRC17, MMD, FMO1, GLDC, RSPO3, SLC22A17, UPF1, SLITRK3, ZCCHC14, TMEM121B, NR2F1, TBC1D1, STK17A, CFAP69, ADD2, BBS4, FRAS1, BCO2, ATF7IP, ZNF585A, DNAJC30, DRP2, DISP2, LRRCC1, FSIP1, HTR2C, PARP6, ANXA4, MLLT11, CNOT6, RNF128, JPH3, SBSPON, SRSF5, JUND, HPS5, GSTP1, ALDH1L1, ITPA, THSD7A, RALGAPA2, MAPK8IP1, SSBP2, TCEAL5, ADAMTS3, EFNB3, NECTIN1, TMEM165, MSL2, CPEB3, CRMP1, ZNF680, CFAP74, ZNF486, RPS16, HEXA, BST2, RBM24, AKAP12, SV2A, COMMD3, PSIP1, HOXB9, BSN, PBX3, FERRY3, ZDHHC5, CADM2, SPINT2, UBA5, GRIP1, SYNE1, SPARCL1, PARVA, OSTM1, ZHX3, IGFBP7, KCNB1, FGF1, FMOD, EMX2, ALG14, ANAPC4, ARMCX2, BANP, AIG1, STMN4, RFX4, SYP, SOX11, BACH2, MKX, TUBB, TNFRSF11B, DSE, ANAPC5, C11orf87, CDC25B, BCL11A, MTCL2, JPT1, PHYHIP, CELF5, ARRDC4, DBI, MOXD1, RPL18A, TKT, NCKAP5, NABP1, VDAC3, MIDN, RAP1GAP2, FAS, LRRTM2, PRXL2A, NREP, MAP3K7CL, AHNAK2, DERA, GDF7, FERMT2, DNAJC12, FAM234B, TBX18, FNDC1, PSAP, VCL, BTG1, SEC31A, GABRB2, CASTOR2, PLSCR1, STK38L, RND1, SOX1, LATS2, SREBF2, MAN2A2, CALB1, NEXN, CDH1, ZNF532, MTURN, PCNA, SERPINA5, RAPGEF1, AP4B1, ZMAT4, PDZD4, PARP8, C1S, USP3, RPS6KL1, SPATA13, GREM1, PPFIBP1, ZMIZ1, ZNF675, HMGB2, FBXL20, NEK7, ATP8A2, GCLM, GBP1, NEDD4L, TAGLN2, LINGO1, GOT2, NTM, CERS5, KLHL28, WNT7A, FILIP1, RBMS1, CDH3, LGI1, ABCC3, PEG3, DENND11, GATM, EEF2, TLCD3B, RAB15, BACE2, CAMK1G, RPL27, APLN, SDK2, NKAIN2, GLRA3, SLC4A4, RAB3D, SEC14L1, ADCY1, KDR, AMER2, DENND2A, NYAP2, CRB2, YPEL1, FBXO45, HIF3A, CRYAB, NRDC, TPM1, CCDC122, SLIT1, HAPLN1, CCPG1, STX1B, SCAP, RUNDC3A, STOX2, RPS28, FAM162A, TUBB2B, MAGI1, LTF, CBFA2T2, TTBK2, IFT70A, U2SURP, SRD5A1, CHRNB4, SLC50A1, TCHP, WNT7B, BAALC, LIMA1, MYO16, UBE2QL1, NTRK2, SLCO1A2, SLC25A16, SSTR1, TMT1B, STARD10, RNF213, MEIS1, PAIP2B, ADAMTS15, ERC2, RECK, RSPH4A, WDR11, GRAMD2B, SEC22B, ACVR2B, MYO1B, RSBN1, BICC1, RHOJ, TNR, CLSTN1, CLEC1B, P2RY1, PUS7L, PRDX6, KAT6A, TFRC, GSS, ATP6V1B2, GABRQ, HES6, SEMA4B, DLC1, SCN2A, CDC42SE1, DUSP8, NES, SLC16A7, MICU2, GABBR2, CXCL12, ADCYAP1R1, CLIP2, NALF1, FAM171A2, CCDC9, GJA1, APP, PGRMC1, POGLUT1, TMEM14B, TAFA1, GPR158, TACR1, DCBLD2, MYO1E, NOVA1, BCL2, HIBCH, SEZ6L, DYNLL2, SEMA4D, DCAF7, SYNPO, SOCS7, TMEM178A, DCK, TBX15, CACNA2D2, GPR173, CXCL16, BRINP2, TFAP2A, RUNDC3B, CFAP70, ADGRG1, PURA, NRXN1, GATAD2B, SIAE, TMEM106C, PPP1R1A, SRSF8, STMN1, CYBRD1, NEK5, ZNF8, BRD2, RPS9, OSBPL10, TRIB2, AGTPBP1, ASTN1, OXTR, ITPRIPL2, PALD1, CDH23, LRP2, ATP6V0A2, NAXE, GTF3A, PCLO, AKAP14, HRH2, MAT2A, SEPTIN8, PDE1A, ESYT2, NPY, TBC1D9, WASHC5, CADM4, NOTCH1, SP100, PLCXD3, BEND6, GFAP, ART3, KIF5A, FLRT2, SPRYD4, PTPN5, HS6ST1, BTAF1, FAXC, SNTB2, TSHZ2, SP140L, RAB11FIP4, CSRNP3, SMPD3, SESN3, DCAF6, DIPK1B, SP4, TPCN1, TCIM, HUNK, THEM4, CNN3, RSPO2, ACTL6B, COL25A1, SRC, SIRPA, MACROD2, NEUROG2, USP40, EPB41L4B, FOSB, APCDD1, FAM120A, CLEC12A, UGGT2, RGS8, CTXND1, SHH, GNG3, DPPA4, ZNF536, TXNDC9, SFRP4, PATJ, FKBP1A, ARHGAP28, FBXO41, LEFTY2, TAF8, SLC22A3, FASN, SFPQ, KCNJ16, TAGLN3, DDR2, STUM, TRMT112, GABRA3, ZNF445, TRIM22, DUSP16, PGP, ARL4D, NEFL, ADAMTSL3, NOVA2, STOML3, ELAVL4, ARHGAP18, SLC8A2, USP22, ENO2, GDAP1L1, ZNF275, SCRG1, CGNL1, GNG4, TLE3, EFTUD2, NKD1, SLITRK2, MFSD1, PPP2R1A, CADM1, DRC8, LRP4, L1CAM, TRAK2, SYT4, P3H2, EOGT, CAMSAP1, CKMT1B, MCF2L, LMNA, ACADSB, ZXDA, EPCIP, UBE2Q2, PYGL, SSR3, EGR3, DNAH6, PRR36, GALNTL6, DNAJC6, UNC5D, JMJD6, ZNF544, SEC14L2, MARCKSL1, ZIC1, RHOBTB2, ASPHD2, SYNC, NEK1, PCYT1A, BRSK1, SPEF2, PODNL1, LRRC55, CHGA, HEG1, ZNF595, THSD4, WSCD1, AJAP1, CAMKV, PHEX, TMEM67, VANGL2, GJB2, CFI, UBE2A, TPP2, VASH2, GPC5, ATP1B2, THSD1, MPLKIP, CTSA, SUMO2, TRIM71, CACNA1B, DGCR2, ZNF704, NEO1, BCORL1, BMP6, ANK3, ARL4A, GLT8D2, KCNJ9, EID1, GPR39, TWNK, CPNE8, SYNDIG1, RASGRF2, TBC1D30, SERPINB6, MAP2K6, SH2D3C, LMOD1, NELL2, MYL6B, TRMT13, CDH7, NUP93, COPZ2, RPL13A, KBTBD11, ADCY7, CHPT1, HDAC5, STXBP1, TMCC3, PLCL2, RGPD5, RPL3, MORC4, PTGES, HSPA2, CNTN2, RCAN1, DPP8, PHLPP1, KRCC1, BMAL1, ENDOD1, JCAD, RGMA, CACNB3, CXADR, NETO1, RNF38, EHMT2, COBLL1, CNTNAP2, IFITM1, COL4A5, LRATD2, NFATC2, IL13RA2, DCX, DPYSL5, PLXNA2, LAP3, PAK5, NEFM, SPP1, NKAIN1, PCDHB16, PALLD, C7, PRICKLE1, HGF, STMN3, DCC, SCD5, CENPV, RGCC, DDX25, HOXB8, HECTD3, ESRRB, ALG13, PAQR6, EMILIN2, MBNL1, CLN5, ERRFI1, APOL4, ZDHHC22, LRRC3, LRRC75A, VAMP7, ANKRD46, EPB41L2, ANKH, AARS1, PDK3, TMEM215, NIPA1, NYAP1, LIFR, FABP5, HECTD2, CA12, TACR3, SRCIN1, ZFP30, RPL35, PGM2, B3GAT2, C6, CHRM2, MYORG, NOTCH3, LSM11, NUAK1, HMGN2, FGF13, GPM6A, PDLIM1, GAB2, LHX1, ZCCHC12, UTP20, UNC79, MFAP5, BAMBI, ACSS1, ABCA3, RNF40, CA2, MMP24, DSC2, RAB23, BNC2, GAD2, PCDHB5, HAP1, CBX2, OLFM1, NBEA, GMNC, ANKRD9, TGFBR3, NTRK3, STAMBP, ALDH1A1, SLC17A6, GCNT2, THRA, EXOSC10, CTIF, N4BP3, EGFL6, CCDC85C, PLPP4, MAZ, C5orf15, FOS, AKR1C1, KIF5C, PPM1A, HSPB3, STK39, MAST2, TFAP2B, PTPRS, PTPRN2, TEX261, RAB6B, GXYLT2, NLGN2, DNAJB4, MAP3K1, SNRPA, SSTR2, SLITRK6, COASY, GDF10, GPR83, AKAP8L, OPN3, RUNX1, OSBPL3, COL4A2, JARID2, DRAXIN, SAMD9L, SEPTIN11, GPR153, NRN1, DDR1, TOX3, SPCS3, DST, MAN2A1, EPHA7, CALM3, LPCAT1, RANGAP1, NPTX1, EPB41, DYNLT5, ST8SIA2, ARRB1, CDC20B, FBN2, PYROXD1, SRSF6, RPL18, NPNT, GAS2L3, GABRB3, SCN3A, INTS6L, DYNC2H1, INTS3, NNAT, ENPP4, CFAP54, MORN3, SYT16, FZR1, RBM47, SCN9A, RAB11FIP1, PTPRT, SMIM10L2A, STRIP2, FAM219A, EDA2R, NALF2, SUMF2, SHISAL1, CDK5R1, DNER, RGS5, ENPP5, MATCAP1, FOXK1, POU6F1, DIPK2A, PCYT1B, APLP1, PPP2R2C, CAMTA1, SNAPC3, NKX6-1, TMEM138, SLC25A13, CMKLR2, PIGM, GTPBP1, TMEM130, RGS17, GBE1, CELSR2, SFRP2, CACNG7, SLC2A3, HOXB7, ANO4, CECR2, SUGCT, DUSP26, SHC3, ELK1, ZNF280D, PPARGC1A, GALNT5, PFKFB2, GRIA4, RPS5, EXTL1, WASF3, TNRC6C, GLCCI1, GRID2, ARHGAP31, PTN, FNBP1L, GRAMD1B, TMEM151B, FAXDC2, TTYH1, VPS39, SAMD15, PCIF1, ANGPT1, DAB2, PHIP
